Paper: PMC13181862
Source: Rummagene, which extracts columns of genes from supplementary tables. Genes are given as human symbols even where the study used another organism, and not in the table's order.

Column: NIHMS2170850-supplement-2.xlsx-Table_S1-Table_S1_Maturation-associated_genes_used_for_maturation_score_related_to_Fig_4_and_S7
Genes (28): CADM2 CDH18 CLSTN2 CPNE4 CRIM1 DAB1 DPP10 EFNA5 EPHA3 FHIT FSTL4 GABRB2 GRIA1 IQCJ-SCHIP1 KCNIP4 KCNMB2 LRRTM4 MAST4 NDST4 NLGN1 PLCL1 PTPRG RASGEF1B ROBO1 SLIT2 TFAP2D TMEFF2 UNC5C

Column: NIHMS2170850-supplement-2.xlsx-Table_S1-Unnamed_2
Genes (26): CSMD3 DPP6 KIRREL3 LUZP2 MAN1A1 MTUS2 NAV3 NEFM NKAIN2 NKAIN3 PDE3A PLXDC2 PRKG1 RALYL SGCZ SNTG1 SOX5 SOX6 TAFA2 TMEM132D TRHDE UNC5D UST UTRN VWC2 ZMAT4

Column: NIHMS2170850-supplement-2.xlsx-Table_S1-Unnamed_4
Genes (24): ASIC2 CA10 CDH13 CHRM5 DCC DLGAP1 GPC6 KLHL1 LHFPL6 MDGA2 MEIS2 MYO16 NCAM2 NPAS3 NRXN3 PCDH11X PIEZO2 RBFOX1 RIT2 SHISA6 TENM1 TSHZ2 WWOX XYLT1

Column: NIHMS2170850-supplement-2.xlsx-Table_S1-Unnamed_6
Genes (27): ADCY2 CACNA2D3 CDH10 CHL1 CHRM3 CNTNAP5 DOCK10 EPHA4 FGF12 INPP4B KCND3 KCNN2 LAMA4 PRICKLE2 PTCHD4 RAI14 RYR2 SCN1A SERPINE2 SLC4A4 SNTG2 SPOCK3 SUSD4 THRB TRPC7 USH2A VWC2L

Column: NIHMS2170850-supplement-2.xlsx-Table_S1-Unnamed_8
Genes (26): ADCY8 CACNB2 CACNG3 CALN1 CSMD1 DLC1 FAM135B GALNT17 GRID1 GRIK1 GRIK4 GRIN2B HS6ST3 KCNC2 MAML2 NEBL PCDH15 PCP4 PCSK5 PRICKLE1 RSPO2 SAMD3 SHISA9 UNC13C ZBTB7C ZNF804B
